Gene lists read by software from the paper's tables and supplementary files (Rummagene). Names were converted to human gene symbols, whatever the organism studied; row order is not kept.

Genes (68): ACAA1, AK1, BOLA2, CAV1, CD2AP, CEBPZ, COPS8, CPOX, CPSF1, CPT1A, CTSC, DYNC1LI1, EEF1D, EHD4, ESD, EXOSC3, FABP4, FTH1, FXN, HEXA, HIBADH, HSDL2, HSPA5, IMPDH1, IMPDH2, IPO8, KIF2A, KPNA1, LTA4H, MCMBP, MEMO1, MRPL1, MRPL19, MRPL50, MTHFD2, MYO1E, NDUFB3, NDUFB4, NDUFB8, NDUFB9, NES, NFKB2, NUP88, PLEC, PLP2, PML, POP1, PPIL3, PSMD10, RAD50, RALB, RFC3, RNASEH2A, RPE, RPRD1B, RPS21, SH3GL1, SMARCB1, SON, SPAG7, SPR, SSBP1, SYPL1, TALDO1, VGF, XPO7, YKT6, YTHDF3
Column: 13046_2024_3020_MOESM2_ESM.xlsx-HTB56_OE_vs_EC-Table1_Differentially_expressed_proteins_in_HTB56_HERC5_OE_vs_EC

Genes (155): AAR2, ACAD9, ADI1, AGR2, AKT1S1, ALDH16A1, ANXA4, ARFGAP1, ATAD1, ATAD3A, ATP2B1, ATP5PO, ATP6V0C, ATP6V1C1, ATP6V1G1, BIN1, BUD31, CAPG, CAPRIN1, CARHSP1, CAST, CAT, CAV1, CD151, CD44, CDC42EP4, CHMP4B, CIRBP, CMPK1, CNN3, CNPY2, COX17, CPLX2, CPSF1, CRIP2, CS, CSDE1, CTSD, CTSZ, CYB5A, CYP24A1, DBI, DBNL, DCD, DDAH2, DDRGK1, DNAJA3, DRG1, DUSP23, DYNC1LI2, EFHD2, EGLN1, EHD2, EIF3K, ELAC2, EPB41L1, EPDR1, FAHD1, FDXR, FECH, FIP1L1, GFM1, GLRX, GLS, GOPC, GRSF1, GTPBP4, HADHB, HAGH, HEXIM1, HMOX1, HSDL2, IDH3B, IMMT, KPNA2, KRT7, KRT81, LAMB1, LAP3, LIN7C, LPP, LUC7L2, MAPK1IP1L, MARCKSL1, MRPL1, MRPL13, MRPL16, MRPL4, MRPL49, MRPS18B, MRPS25, MRPS31, MRPS9, MT-CO2, MTCH2, MTHFD2, MYADM, MYOF, NCAPD2, NDRG1, NDUFA13, NDUFS2, NHERF1, NIPSNAP2, NUDCD2, NUMB, NUP35, PDLIM1, PEA15, PGAM5, PHB2, PHIP, PITRM1, PNPO, POLDIP2, PPIG, PPM1B, PQBP1, PRPSAP1, PTMA, PTRHD1, RB1CC1, SAMM50, SARS2, SCO1, SDCBP, SEH1L, SEPTIN8, SFXN3, SHTN1, SLC25A13, SLC25A3, SLC27A2, SLIRP, SMARCA1, SQOR, SREK1, SRSF10, SRSF6, SUCLA2, SZRD1, TATDN1, TCOF1, TES, TMCO1, TNS3, TOMM70, TSFM, UBA6, UQCRC1, UQCRC2, UROD, WDR43, YWHAH, ZC3H18
Column: 13046_2024_3020_MOESM2_ESM.xlsx-A549_PAR_vs_KO-Table_1_Differentially_expressed_proteins_in_A549_PAR_vs_KO

Genes (100): AARSD1, AATF, ABCD3, ACAA1, ADPGK, AGK, AGR2, AKR1D1, AKT1S1, ALDH3A1, ANXA4, ANXA8L1, AP3M1, ATL2, BIN1, C8orf33, CAMK2D, CAPNS1, CCT6B, CNOT9, COMMD3, CPNE3, CPPED1, CPT1A, CRIP2, CSRP2, CSTF1, CTSD, DCBLD2, DDX39A, DDX52, DFFA, DPP9, EFHD2, EIF1AD, EIF4E, EML4, EPB41L1, EPHX1, GAA, GOLT1B, GOPC, HBA1, HGD, ITGA6, JUP, KRT13, KRT18, KRT8, LRRFIP1, LSM14A, MARCHF5, MGST3, MKI67, MRPL11, MRPL39, MRTO4, MSTO1, MTCH2, MYO1E, NAA10, NAA50, NASP, NCKAP1, NELFE, NOP16, NXF1, OCIAD2, OVCA2, PAWR, PCM1, PHPT1, PLIN3, PLS1, PNP, PPIL3, PREB, PREP, PRKAA1, PRPS2, RBM25, RDH11, RPA1, RPAP3, RPLP1, RPS19, SLC1A5, SMC2, SNRPE, SNW1, SPCS1, SPCS2, TEX264, TIAL1, TKFC, UBFD1, XPNPEP1, YIPF3, ZC3H14, ZC3H15
Column: 13046_2024_3020_MOESM2_ESM.xlsx-A549_PAR_treated_vs_KO_treated-Table_1_Differentially_expressed_proteins_in_A549_PAR_treated_vs_HERC5_KO_treated

Genes (157): AAMP, ABCF2, ACTBL2, ADD1, AHNAK2, AK4, AKAP8L, AKT1S1, ANKFY1, ANXA8L1, APOL2, ARL6IP4, B2M, BID, BMS1, BZW2, CBR3, CCDC6, CCDC86, CCDC9, CCDC97, CDK1, CEACAM1, CHMP2B, CHMP3, CKS1B, CLCC1, CLIP2, CLPTM1L, COASY, COPS6, COQ8B, CTSD, CTSZ, DDX52, DHRS7, DIDO1, DNAJC1, DNPEP, DSG2, DUT, EHD1, EHD4, EIF2AK2, FAS, FERMT2, FHL2, GATAD2B, GBP1, GBP4, GBP5, GLG1, GSTK1, GTF2F2, GUK1, HEXB, HEXIM1, HK1, HLA-A, HLA-C, HMGB3, HMGCS1, HTATSF1, IFIT3, ITGAV, JPT1, LAMTOR5, LAP3, LGALS3BP, LMCD1, LSR, MACF1, MAP2K2, MAP2K3, MBNL1, MCM2, MCM3, MCM4, MCM5, MCM6, MCM7, MISP, MKI67, MSH6, MYO15B, NAMPT, NCAPD2, NCAPH, NDRG1, NMI, NNMT, NT5C3A, NUMA1, NUP210, OGFR, PIN4, PLS1, PNO1, PNPO, PNPT1, PRNP, PROCR, PRPF31, PSME2, PSMF1, PTPN1, RAB8A, RAI14, RBMS1, RRM2, RSRC2, RTF2, SART1, SCARB1, SCARB2, SCD, SEC24A, SERF2, SERPINB9, SFT2D2, SMARCE1, SMC1A, SMC4, SNW1, SOD2, SON, SP3, SQOR, SRC, SRP19, STAT1, STAT3, STK39, STMN1, TFRC, TGM2, THEM6, TIMM8B, TMA7, TNFAIP2, TOP1, TOP2A, TRAFD1, TRIM25, TRMT112, TYMP, UBA6, UBE2C, UBE2L6, UBE2S, UBE2T, UCK2, VRK1, VTI1B, WARS1, XRCC1, ZNF787
Column: 13046_2024_3020_MOESM2_ESM.xlsx-A549_untreated_vs_treated-Table_1_Differentially_expressed_proteins_in_A549_untreated_vs_treated

Paper: PMC11008035
